Paper: PMC12563879
Gene lists read by software from the paper's tables and supplementary files (Rummagene). Names were converted to human gene symbols, whatever the organism studied; row order is not kept.

Column: ijms-26-10229.nxml-Table_1-Gene
Genes (20): TWIST2 ANGPTL4 PTTG1 LTBP4 POSTN ESRP1 CDC20 TGFBI ERBB3 HRAS FGF2 PLS1 THBS2 TOP2A TNFSF10 OGN DCN UBE2C ZEB1 FBLN1
